Paper: PMC12729002
Source: Rummagene, which extracts columns of genes from supplementary tables. Genes are given as human symbols even where the study used another organism, and not in the table's order.

Column: 12575_2025_Article_314.nxml-Table_6-Protein
Genes (13): MAPK1 MAPK8 NRAS PIK3CA PIK3CB PIK3CD PIK3R1 PRKCA PRKCB PTK2 RAF1 SRC STAT3
